Source: Rummagene, which extracts columns of genes from supplementary tables. Genes are given as human symbols even where the study used another organism, and not in the table's order.

Genes (6): IL6 VEGFA TLR4 STAT3 AKT1 TNF
Column: fmicb-13-1035941.nxml--Target
Caption: the highest binding ability to TNF (210.26 ± 22.01) and TLR4 (180.53 ± 19.85; **Table 3**)  MM/GBSA of the best candidate compounds and protein targets for each targetAKT1IL6STAT3TLR4TNFVEGFA

Paper: PMC9732014
